Paper: PMC9323826
Gene lists read by software from the paper's tables and supplementary files (Rummagene). Names were converted to human gene symbols, whatever the organism studied; row order is not kept.

Column: pharmaceuticals-15-00816.nxml--Runs
Caption: sizes that ranged from 189.2 ± 13.4 nm to 293.3 ± 17.2 nm; see **Table 1**  Experimental runs, independent and dependent variables of the factorial experimental design of drug-free niosomesCHOL Ratio(w/w)F1F2F3F4F5F6F7F8F9F10F11F12F13F14F15F16F17
Genes (10): ATP5PF F10 F11 F12 F2 F3 F5 F7 F8 F9
